Source: Rummagene, which extracts columns of genes from supplementary tables. Genes are given as human symbols even where the study used another organism, and not in the table's order.

Genes (54): ALDH1L2 ANKRD17 ANP32E ARAP2 ATG2A BACE2 BAK1 BRD10 BRDT CCDC112 CDC50A CFAP300 CLUH CPA4 CREB3L2 CRELD1 DNAJC7 DSP DUSP13B FLNA GDF6 HENMT1 HEXA IMPDH1 LGR4 MBOAT2 NAMPT PCK2 PERCC1 PGLYRP3 PM20D2 PPP1R15A PRAP1 RALGPS1 RBM15B RSU1 S100A1 SAMD4A SAT1 SEMA5A SLC25A37 SLC35B4 SLC49A4 SMC1B SORT1 TAGLN TINAGL1 TLN2 TMEM170B TMEM87A TNXB VGLL3 ZNF496 ZNFX1
Column: ugae018.nxml-Table_1-Human_Official_Gene_Symbol; ugae018.nxml-Table_1-Human_ENSEMBL_ID

Paper: PMC12429958
